Paper: PMC11775181
Source: Rummagene, which extracts columns of genes from supplementary tables. Genes are given as human symbols even where the study used another organism, and not in the table's order.

Column: 41421_2024_760_MOESM3_ESM.xlsx-DEGs_Ctrl_vs_E4-Genes
Genes (832): A2M, A4GALT, ABCA1, ABCA6, ABCA8, ABCG1, ABLIM1, ABLIM3, ACE, ACKR3, ACSM2B, ACSM3, ADA2, ADAR, ADCY4, ADD3, ADGRA2, ADGRB1, ADGRF5, ADPRM, AFAP1L2, AGRN, AHNAK, AKAP12, AKAP13, ALMS1, ALPL, ANGPTL4, ANKRA2, ANKRD36C, ANTXR1, ANTXR2, ANXA4, AP5M1, APBA1, APOD, APOE, APOL1, APOL3, APOL6, AQP1, ARHGAP21, ARHGEF17, ARHGEF6, ARID5B, ARRDC2, ARRDC3, ARSD, ART4, ASAH1, ASS1, ATF3, ATF7IP, ATG14, ATL3, ATOH8, ATOSA, ATP2B1, ATP6AP2, ATP6V1B2, ATP8A1, ATP8B1, ATP9A, B2M, B4GALT1, BACE2, BACH1, BATF2, BCHE, BCL2L11, BCOR, BEAN1, BEX4, BIRC3, BIRC6, BLCAP, BLTP1, BMP1, BMP2, BMPR2, BRD10, BST1, BST2, C1QTNF6, C1orf54, C5orf22, C6orf58, C6orf62, CACHD1, CALCRL, CALHM2, CALHM5, CAMK2D, CANX, CARD16, CASP1, CAVIN2, CBFA2T2, CC2D2A, CCDC80, CCL5, CCND2, CD109, CD200, CD274, CD36, CD38, CD40, CD47, CD55, CD93, CDC42EP5, CDH13, CDK6, CEACAM1, CEACAM21, CELSR1, CEP112, CEP290, CERT1, CFAP263, CFAP70, CFH, CFI, CHD2, CHD9, CHST15, CIMAP1B, CIMAP1D, CIRBP, CIRSR, CLEC14A, CLEC1A, CLEC2B, CLU, CMPK2, CNOT6L, COL3A1, COL4A1, COL4A2, COL5A1, COL5A2, COL6A1, COL6A2, COLEC12, COPZ2, CPD, CPE, CPEB4, CPNE5, CPNE8, CPPED1, CPQ, CPT1A, CREB3L1, CREBRF, CRYBG3, CSF1, CSF2, CSF3, CSGALNACT1, CSRNP1, CTBS, CTDSP2, CTNNB1, CTRC, CTSA, CTSD, CTSF, CTSO, CTSS, CUBN, CX3CL1, CXCL1, CXCL10, CXCL11, CXCL16, CXCL2, CXCL3, CXCL5, CXCL8, CYB561, CYP26B1, CYP27A1, CYREN, DAB2, DACH1, DAPK1, DDIT4, DDX5, DDX60, DENND2B, DENND4C, DEPP1, DHRS7, DHX58, DIAPH2, DICER1, DKK3, DLL1, DMXL1, DRAXIN, DTX3L, DUSP5, DYNC2H1, EBI3, ECE1, ECM2, EDNRB, EEA1, EFNA1, EFNB2, EGFR, EGR1, EHD3, EHHADH, EIF2AK2, ELAPOR2, ELF3, ELMOD2, ENTREP1, EOGT, EP300, EPG5, EPS8, EPSTI1, ERAP1, ERAP2, ERBB2, ERP44, ERV3-1, ETS1, EVC, EXOC3L1, FAM124B, FAM13B, FAM78A, FAM8A1, FAS, FAT1, FBN1, FBXL17, FBXL20, FCGRT, FER, FHIP2A, FIG4, FILIP1, FKBP9, FLT4, FMNL3, FN1, FNBP1L, FNDC3A, FOXC1, FOXO1, FOXO3, FRAS1, FUCA1, FXYD7, FYN, FZD6, GABBR1, GADD45A, GALC, GALNT15, GARRE1, GAS6, GASK1B, GATAD1, GBA1, GBP1, GBP2, GBP3, GBP4, GBP5, GCA, GIMAP1, GIMAP2, GIMAP6, GIMAP7, GIMAP8, GINM1, GJA1, GJA4, GLG1, GLIS3, GLT8D2, GMPR, GNAI1, GNG11, GNS, GOLGA7, GPCPD1, GPIHBP1, GPR107, GPR146, GPR65, GRB10, GRIK5, GRIN3B, GRN, HDAC5, HDAC9, HELZ2, HEPHL1, HERC1, HERC5, HERC6, HERPUD1, HES4, HEXA, HEXB, HIF3A, HIVEP2, HLA-A, HLA-B, HLA-C, HLA-E, HLA-F, HMCN1, HSD11B2, HSD17B11, HSPG2, ICAM1, ID2, ID3, IDUA, IER5L, IFI27, IFI35, IFI44, IFI44L, IFI6, IFIH1, IFIT1, IFIT2, IFIT3, IFIT5, IFITM1, IFITM3, IFNGR1, IGF1R, IGF2R, IGFBP4, IGFBP7, IGSF10, IL13RA1, IL17RA, IL1A, IL1R1, IL32, IL33, IL3RA, IL4I1, IL4R, IL6ST, INSR, IQGAP1, IRAK3, IRF1, IRF2, IRF2BP2, IRF4, IRF6, IRF7, ISG15, ISG20, ITM2A, ITM2B, JAG1, JAK1, JAK3, JCAD, KALRN, KANK3, KAT7, KAZN, KCNAB1, KCNJ16, KCNN3, KCTD12, KDM6B, KDR, KIAA1217, KIAA1671, KIDINS220, KIF1A, KLF11, KLF6, KLF8, KLHL24, KLHL6, KRT36, LAMP2, LAP3, LAPTM4A, LAPTM5, LBH, LDLRAD2, LEPR, LEPROT, LGALS3BP, LGALS9, LHFPL2, LHFPL6, LHX6, LIF, LIFR, LIMCH1, LIMS1, LIN7A, LIPA, LITAF, LMBRD1, LMO2, LONRF3, LOX, LPAR2, LPAR6, LPP, LRP1, LRP5, LRRC32, LRRC8C, LTBP1, LUM, LY6E, LY75, LYST, MAGI1, MAGI2, MAGT1, MAML2, MAN1C1, MAN2A1, MAN2B1, MAN2B2, MANBA, MAOA, MAP2, MAP3K15, MAP3K8, MAPDA, MAPK10, MAST4, MATN2, MDK, MELTF, MESP2, METRNL, METTL6, MGMT, MGP, MGST2, MIA3, MIDEAS, MIDN, MMP10, MMP11, MMP15, MMP2, MN1, MOB3C, MRAP2, MRAS, MRC2, MT-ND2, MTUS1, MX1, MX2, MYCT1, MYD88, MYH9, MYL6, MYLIP, MYLK, MYO1E, MYO7A, MYSM1, NALF1, NAT8, NCAM2, NCOA7, NCSTN, NDN, NEDD9, NEK3, NEURL3, NFAT5, NFATC2, NID1, NID2, NIPAL2, NISCH, NKTR, NOX5, NPHP3, NPR1, NPTX2, NR4A1, NRBP2, NRP1, NRP2, NSG1, NT5E, NUAK1, NUAK2, NYNRIN, OAS1, OAS2, OAS3, OASL, OGA, OGT, OS9, OTOF, OTUD1, OXR1, P2RY1, P2RY6, P4HA2, PALD1, PALM, PALM2AKAP2, PAPLN, PARP10, PARP14, PARP4, PARP9, PCDH1, PCDH12, PCDH17, PCDH7, PCDHB13, PCDHB7, PCDHGA3, PCMTD1, PDCD4, PDE3A, PDE4B, PDGFD, PDIA5, PDK4, PDZD4, PECAM1, PELI1, PELI2, PGAP3, PGGHG, PHC3, PIEZO2, PIK3IP1, PITPNM3, PJA2, PKHD1L1, PLA2G4A, PLA2G4C, PLCB2, PLCG2, PLD1, PLEKHA4, PLEKHG1, PLIN2, PLOD1, PLPPR1, PLSCR1, PLXND1, PML, PMP22, POLR2A, PON2, PPP1R16B, PPP1R3B, PRCP, PRICKLE2, PRKAB1, PRKCD, PRRC2C, PRUNE2, PSAP, PSEN1, PSMB8, PSMB9, PTCHD4, PTGFRN, PTGIS, PTGS2, PTPRM, PXDN, QPCT, QRICH2, RALA, RALGDS, RAPGEF4, RASD1, RASGRP3, RBIS, RBM43, RBP2, RCBTB2, RCSD1, REEP1, RELB, RENBP, RGL1, RGS6, RHOBTB1, RHOBTB3, RIMKLB, RIN2, RIPK2, RIT1, RNASE1, RND1, RNF13, RNF144A, RNF213, ROBO4, RPN2, RPS6KA2, RPS6KA3, RRAGB, RSAD2, RTP4, SAMD9, SAMD9L, SAMHD1, SARAF, SATB1, SAV1, SCARA3, SCARB2, SCN9A, SCPEP1, SDC3, SDSL, SEL1L, SELE, SELENOM, SELL, SELP, SEMA3G, SERINC1, SERINC2, SERPINE2, SERPINH1, SETX, SEZ6L2, SH2D3C, SH3BGRL, SHE, SHISA5, SHOX2, SHROOM4, SIK2, SIRPA, SIRPB2, SLC15A3, SLC16A4, SLC17A5, SLC22A23, SLC25A28, SLC25A36, SLC2A10, SLC2A13, SLC2A3, SLC30A1, SLC30A3, SLC30A7, SLC35F6, SLC44A5, SLC7A7, SLC9A9, SLCO2A1, SLFN5, SMAD7, SMG1, SNAI1, SNED1, SNX33, SOD2, SORBS2, SOS2, SP100, SPAG9, SPARC, SPATA18, SPINT2, SPRY1, SPRY4, SPTLC2, SPTLC3, SRGAP3, SSBP2, SSH1, ST3GAL1, ST3GAL5, STAB1, STAP2, STAT1, STAT2, STAT3, STIM1, STK10, STOM, SULF2, SULT1C4, SYNE1, SYNE2, SYNM, SYNPO, TANC2, TAOK1, TAP1, TAP2, TCF4, TCIM, TCN2, TCTN1, TEK, TES, TFPI2, TGFBI, TGFBR1, TGFBR2, THEMIS2, THSD4, THSD7A, TLR3, TM4SF1, TM9SF2, TMBIM1, TMEM140, TMEM144, TMEM181, TMEM200A, TMEM273, TMEM37, TMEM59, TMPRSS11E, TMSB15A, TMTC1, TNFAIP2, TNFAIP3, TNFRSF11A, TNFRSF1B, TNFRSF21, TNFSF10, TNFSF13B, TNIP1, TNRC6C, TNS1, TNS2, TNXB, TP53INP1, TP53INP2, TPBG, TPP1, TRAFD1, TRANK1, TRIM14, TRIM21, TRIM22, TRIM25, TRIM38, TRIM69, TRIM8, TRIOBP, TRPV2, TSHZ3, TSPAN11, TSPAN15, TSPAN18, TSPAN7, TSPAN9, TTC28, TUBA1A, TUSC3, UACA, UBA7, UBE2L6, UBXN7, UBXN8, UFM1, UNC50, UNC5C, UNC93B1, UPP1, USP9X, UTRN, VAMP3, VASH1, VCAM1, VIM, VPS13C, VPS50, VWCE, VWF, WASHC4, WDR48, WFS1, XAF1, XIAP, YPEL1, ZBTB10, ZBTB16, ZBTB46, ZC3H12C, ZC3HAV1, ZCCHC2, ZFP36L2, ZFP37, ZMAT1, ZMIZ1, ZNF117, ZNF135, ZNF333, ZNF423, ZNF518A, ZNF528, ZNF549, ZNF583, ZNF608, ZNF627, ZNF677, ZNF704, ZNF792, ZNF84, ZNF844, ZNFX1, ZSCAN18
